Gene lists read by software from the paper's tables and supplementary files (Rummagene). Names were converted to human gene symbols, whatever the organism studied; row order is not kept.

Genes (5): IL10, IL17A, IL18, IL27, IL6
Column: fimmu-15-1403025.nxml-Table_1-Inflammatory_factor

Paper: PMC11116678
